Paper: PMC7499967
Gene lists read by software from the paper's tables and supplementary files (Rummagene). Names were converted to human gene symbols, whatever the organism studied; row order is not kept.

Column: 12863_2020_Article_915.nxml--Gene; 12863_2020_915_MOESM5_ESM.docx-0-Gene; 12863_2020_915_MOESM6_ESM.docx-0-Gene_name
Caption: order of expression stability from high to low was RPS18, RPS5, RPL7, RPL13α, EF1-α, RPLP**2**  The expression stability of candidate reference genes in tissues and cultured cells of different ploidy fish assessed by the Bestkeeper softwareSDRPS5RPS18RPL7RPLP2RPL13αEF1-αDDX5β-actinβ-tubulinhprt1B2MGAPDH
Genes (7): RPS18 B2M RPS5 RPL7 GAPDH RPLP2 DDX5
